Paper: PMC9321574
Gene lists read by software from the paper's tables and supplementary files (Rummagene). Names were converted to human gene symbols, whatever the organism studied; row order is not kept.

Column: MEC-31-3154-s001.docx-6-Avian_immune_gene
Caption: Berthelot's pipits were caught during periods between 2005–2020 (Table **S1**)  Supplementary Material  Click here for additional data file
Genes (8): CTSB, SOCS3, CD247, CD81, TNFRSF11B, TNFSF15, CD200, CD28
